Paper: PMC7932549
Source: Rummagene, which extracts columns of genes from supplementary tables. Genes are given as human symbols even where the study used another organism, and not in the table's order.

Column: pone.0247837.s006.xls-S5-new-Gene_Name; pone.0247837.s005.xlsx-S4-res_idc_degs_rep_mart-Gene_Name
Caption: DNA repair genes between IDC and LC, no DEGs were found (Fig 1D and **S5 Table**)  DNA repair DEGs in IDC vs LC.The positive log2 fold change reflects overexpression in IDC when compared to LC, and the negative values reflect the downregulation in IDC in comparison to LC.(XLS)  Click here for additional data file
Genes (36): BRIP1 CHEK1 ISG15 H4C1 RAD51 FANCA CENPX PCLAF DNA2 CLSPN RMI2 KPNA2 BRCA2 XRCC2 BLM POLE2 EME1 CCNA2 NEIL3 EXO1 TIMELESS PCNA RAD51AP1 RFC4 H2BC4 PARP1 FANCD2 FANCI DTL UBE2T FAAP24 EME2 FANCB FEN1 PPP4C RMI1

Column: pone.0247837.s003.xlsx-S2-res_idclc_degs_mart-Gene_Name
Caption: LC at the set cutoff of |log2FC| > 1 and adjusted P-value < 0.05 (**S2 Table**)  DEGs in IDC vs LC.The positive log2 fold change reflects overexpression in IDC when compared to LC, and the negative values reflect the downregulation in IDC in comparison to LC.(XLSX)  Click here for additional data file
Genes (533): CA9 KRT16 GSDMC SLC6A17 CFAP74 KRT33B NAA11 RAET1L KRT31 DLX5 CPB1 NCAN OTC SIX3 CHST4 ACKR1 TBX10 CALCB RIMS2 CYP2A13 FGF21 KRT6A H1-5 MCM10 RDH10 SOX11 JPH3 UCHL1 PRKAG3 CELF3 FZD9 SACK1D PRAME PAGE1 COL2A1 CELF4 FAM131C NKX1-2 TTYH1 TRIM55 SERPINB4 TLX1 H3C8 SLC1A6 OCA2 MFAP4 ATOH8 DLL3 FSD1 IL12RB2 LYZL2 PCSK1N DUSP9 CSAG1 TMPRSS11E C1orf105 HAO1 MAEL RLBP1 L1CAM GLYATL2 CCL16 AKR1B15 MT3 ULBP3 SMPX SKA1 LMO1 HRK NEUROD1 LIN28A CPA6 ASCL1 CRISP2 TBXT KLK6 KRT78 GDF5 C7 CIDEC UPK1B MAGEA6 RNF222 SPANXB1 SCEL OPRK1 FOXA2 IL17C SOX8 SPRR2A ARSF NOL4 C12orf56 LIN28B ABCA10 HCRTR2 ACP7 SLC6A15 GABRA3 SOWAHA PPDPFL SBSN S100A8 AQP7 RAD21L1 MATN4 IFNL1 NETO1 COL9A3 ALDH3A1 RASGEF1C SPRR3 KRTDAP MAGEB2 KYNU H4C2 RTP3 DDN EZHIP LCN6 ZNF695 DMRTA2 IL36RN TDRD12 DNER ADAM33 RPTN CPLX2 GRIA1 VRTN MAGEC1 PPP1R14C SH3GL3 IDO1 LY6D LOC100533997 GPR26 LBP HPSE2 MUC16 SFTPB FGB SERPINB7 KANK3 A2ML1 ZP4 AVPR2 OTOP3 DAW1 KIRREL2 SHC4 KRT81 FABP7 FADS6 KCNS1 LBX1 LPO SERPINA6 OLIG1 RAX FGF4 VXN DKK1 ADCY8 NR2E1 CRISP3 TBR1 TEX19 SEC14L4 UGT2B4 MGAM2 FTMT KRT13 H1-3 SLC15A1 KRT20 OR1F1 DLX6 C1orf94 GABRG2 CCL7 CTNNA2 LACRT LTC4S EPHX3 KCNV1 GPD1 GABRG3 TMPRSS15 CSAG2 FGG GSTA1 KCNJ6 ITIH2 TRPM8 PNMA6E MAGEA3 EPHA7 DNAH11 C5orf46 NTSR1 ULBP1 UNC80 H2AC11 IFNL2 KLHDC7B GDPD2 ROPN1 KRT75 CPA1 TRIM43 CLVS2 CHGA TEX55 ORM2 OR56A3 UGT2B10 BTG2 ZNF280A GC FETUB PRSS41 SLC22A11 TMEM132C NR4A1 SPDYC PLAC9 ROPN1B RARRES1 H1-1 XAGE2 HORMAD1 MUC21 CSN1S1 DPYSL5 DEFB126 C6orf15 SOHLH1 SLC30A8 TMSB15A FOSB IBSP SACK1A CARTPT IP6K3 STRA8 CCNE1 PROK1 EN1 SMOC1 SULT1E1 FADS2 KRT34 SCRT2 CAPN6 POU4F1 UBE2U SPRR2D SLC28A1 IGFN1 ACE2 KRT3 GPIHBP1 FADS1 PGPEP1L KRT38 PRSS3 LGR5 PSORS1C2 SLC6A2 CHRNA4 PDX1 PNLDC1 HAPLN1 SPMIP9 KCNB2 SLC38A3 ZBTB8B EGR3 HS3ST6 CRABP1 PAGE2 ANKRD1 ERVV-2 CDH2 CSN2 IL22RA2 CHODL ARHGAP40 CHIA NCCRP1 TRIM15 PLIN1 PCDH8 SLC26A9 COL9A1 DLK1 ELAVL3 CALHM1 CA6 CCL14 PSAT1 CPA4 ELF5 SEPTIN3 SLURP1 TMEM158 ART3 MMP1 PGLYRP4 GDA PROKR2 SCN7A PRR27 MAGEA4 SLIT1 SPRR1B C11orf86 CAMKV B4GALNT2 CA4 ORM1 SVOP CTSV FAM3D MAGEB1 GABRA5 DCD ORC6 GABBR2 TUBB4A DMRT1 TSPAN8 ADGRF4 KRT9 UNC5D CNGB1 PRSS2 CAVIN2 ACTL8 SLC5A12 FMR1NB SSX1 PCSK1 TCEAL5 KCNG1 MSLN KRT83 GPR15LG IGSF1 CENPA TMEFF2 CASP14 CHRNA9 TCHHL1 KLHL34 CSAG3 SLC22A31 FDCSP FBN3 TRIML2 ZFP42 SERPINB3 KCNE5 SFTPA1 CLDN6 DDC CDH19 MEIG1 ATP12A PGBD5 RGS20 C1QL4 ADH7 SLC4A10 GABRA1 HTR2C CT83 POU6F2 DEPDC1 SMC1B CHGB TLX3 MYBL2 SOST TRABD2B PI3 CCKAR LCT IGF2BP3 CHRNA5 RFX6 PAGE5 IGF2BP1 MAPK4 SLC7A3 ZNF716 GABRP GLDC GSTA2 SHROOM1 LCN10 FTHL17 CGA PTPRQ GJB6 SPRR1A GPR12 UGT1A6 CLDN5 UCP1 AMER2 C4orf51 PRR11 COCH GDF9 DSG1 PCP4L1 LRP8 NPY2R PCDH11X MMP20 RIPPLY2 CYP2A6 NDST4 PADI1 ZNF560 NGB SCRG1 GALNT13 OLAH TEX15 MUC2 ULBP2 RNF182 PXDNL IGF2BP2 KCNK3 INA DCAF4L2 MMP23B KBTBD12 AKR1B10 RFX4 AMER3 RCOR2 TRPV3 APOBEC3B NTS RSPO4 GJB3 C14orf180 MELK PRSS33 ATP2B3 KIF1A PRSS1 SLC7A5 MUC5AC VSTM5 CDK5R2 KRT6C CBX2 H4C3 ODAM TMEM151A ADGRD2 UGT1A7 AMTN SPRR2F ROS1 CXCL5 VGLL1 ZDHHC22 FGF20 CCKBR RGR DCAF8L2 H2BC11 CYP2A7 TDRD10 GAL IGSF23 MMP12 PLCH1 PSAPL1 S100A2 WNT6 CHRM3 SCG3 PADI3 SFTPC GLYATL3 CYP27C1 HBQ1 TAFA3 FOXI3 CDH1 MOG MYF6 S100A7 RHCG BPI ADGRG7 CBY2 MAGEA12 SLC2A14 PRDM13 CIDEA ABCA13 ARL9 PEBP4 HTN1 SCGB3A2 CYP2F1 SERPINB13 COL22A1 GJB7 FOXG1 SYT5 BTNL9 SPRR2E LEMD1 UGT8 PAEP TUBB3 CYP24A1 ESX1 MAGEA10 COX7B2 MAGEB4 SLITRK1 GFRA3

Column: pone.0247837.s009.xlsx-Sheet1-Unnamed_0
Caption: (SSMs) data for the 36 genes in the TCGA-BRCA cases of the TCGA project (**S8 Table**)  Simple somatic mutations and copy number variations in the TCGA-BRCA project cases.(XLSX)  Click here for additional data file
Genes (31): DNA2 KPNA2 POLE2 RAD51 RAD51AP1 PARP1 TIMELESS BRIP1 RMI2 CHEK1 FEN1 PCNA ISG15 EME2 EXO1 CLSPN UBE2T NEIL3 FAAP24 FANCD2 CCNA2 FANCI BLM RMI1 XRCC2 RFC4 PPP4C EME1 FANCA DTL BRCA2

Column: pone.0247837.s004.xlsx-Fanconi_Anemia-Unnamed_1
Caption: genes. Of them, only 285 out of the 310 repair genes were found (see **S3 Table**)  The list of DNA repair genes analyzed.The function of each gene was determined according to Uniprot. and the DNA repair pathway the protein is involved in was determined via Reactome.(XLSX)  Click here for additional data file
Genes (20): CENPS FANCA FAN1 UBE2T FAAP24 FAAP100 FANCF FANCG DCLRE1B FAAP20 POLN FANCE CENPX FANCM FANCD2 FANCB FANCI FANCC DCLRE1A FANCL

Column: pone.0247837.s004.xlsx-MMR-Unnamed_1
Genes (10): MSH6 MSH2 MLH1 RPA3 RPA2 MSH3 LIG1 RPA1 PMS2 EXO1

Column: pone.0247837.s004.xlsx-NER-Unnamed_1
Genes (89): USP7 COPS6 SUMO1 COPS4 ZNF830 ACTR8 USP45 DDB1 RAD23A AQR XPA CDK7 HMGN1 INO80E POLD4 POLR2H MCRS1 POLR2K DDB2 UBA52 POLE2 TFPT POLE4 INO80 UBB RBX1 GTF2H4 TCEA1 GTF2H2 POLR2J POLR2G PIAS3 COPS7A POLK MNAT1 COPS5 CHD1L POLR2E POLD1 COPS2 PIAS1 ACTR5 EP300 RUVBL1 ACTL6A POLD2 GTF2H1 NFRKB POLD3 POLR2D ERCC3 POLR2A ERCC8 UBC COPS8 ERCC5 XPC XAB2 YY1 SUMO3 ELL RNF111 ACTB POLR2C UVSSA COPS7B GTF2H5 ERCC2 GTF2H3 ERCC6 POLR2B ISY1 POLR2I CCNH PRPF19 INO80C POLE RAD23B POLE3 SUMO2 COPS3 CUL4B CETN2 POLR2F INO80B PPIE POLR2L INO80D GPS1

Column: pone.0247837.s004.xlsx-Non-homologous_End_joining-Unnamed_1
Genes (47): DCLRE1C TDP1 H2BC4 BRCC3 H2BC9 BRCA1 H2BC13 POLL H4C1 H3-4 H2BC15 UIMC1 ATM LIG4 POLM PIAS4 TDP2 BABAM2 H2BC5 KAT5 H2BC3 ABRAXAS1 RNF8 MDC1 H2BC21 UBE2V2 H2BC14 HERC2 BABAM1 RIF1 BARD1 NSD2 TP53BP1 H2BC12L XRCC6 NHEJ1 PAXIP1 RNF168 UBE2N PRKDC H2BC11 H2BC26 H2BC12 H2BC1 H2BC17 XRCC5 XRCC4

Column: pone.0247837.s004.xlsx-HDR_through_HRR_and_SSA-Unnamed_1
Genes (52): PPP4R2 PALB2 RFC3 EME1 POLH RAD9B GEN1 TOPBP1 RMI1 RFC5 ERCC1 RPS27A RAD17 BRCA2 WRN XRCC3 RAD51B RAD51C MUS81 ERCC4 BRIP1 RFC4 ATR BLM XRCC2 CLSPN ATRIP CDK2 RAD9A RAD51AP1 RTEL1 RMI2 SLX1A RAD1 RAD51D RNF4 SLX4 CCNA2 EME2 UBE2I RBBP8 RFC2 RHNO1 HUS1 ABL1 CCNA1 DNA2 SIRT6 SPIDR RAD51 TOP3A CHEK1

Column: pone.0247837.s004.xlsx-DNA_double_strand_break-Unnamed_1
Genes (19): TP53 H2AX CHEK2 KDM4B PPP5C MRE11 BAZ1B BAP1 KDM4A EYA4 EYA2 EYA3 APBB1 MAPK8 EYA1 NBN RAD50 KPNA2 SMARCA5

Column: pone.0247837.s004.xlsx-DNA_Damage_Reversal-Unnamed_1
Genes (8): ALKBH5 ASCC1 ASCC3 ALKBH3 FTO MGMT ALKBH2 ASCC2

Column: pone.0247837.s004.xlsx-DNA_Bypass-Unnamed_1
Genes (23): WDR48 POLI PCLAF VCP UBA7 ISG15 USP1 USP10 REV1 MAD2L2 TRIM25 PCNA UBE2B NPLOC4 USP43 DTL CUL4A UFD1 RAD18 SPRTN UBE2L6 REV3L RCHY1

Column: pone.0247837.s004.xlsx-Base_Exicision_Repair-Unnamed_1
Genes (38): NEIL3 LIG3 H2AC18 TDG ADPRS TINF2 UNG XRCC1 SMUG1 APEX1 MPG H2AC4 H2AC20 PNKP OGG1 H2AZ2 ACD NEIL1 H2AB1 NTHL1 H2AC6 TERF2 POLB H2AC7 PARG MBD4 H2AZ1 NEIL2 POT1 MUTYH H2AC14 TERF2IP H2AJ FEN1 RFC1 PARP1 PARP2 TERF1
